Paper: PMC9299868
Gene lists read by software from the paper's tables and supplementary files (Rummagene). Names were converted to human gene symbols, whatever the organism studied; row order is not kept.

Column: JAR-35-519.nxml--Unnamed_7
Caption: olfactory stimuli (18 odorous and 1 odourless solvent as control stimulus) were used (Table **2**)  Characteristics of stimuliClassification bC1C7C5C8C6C4C2–
Genes (5): C2, C4A, C5, C6, C7
